Paper: PMC4973254
Source: Rummagene, which extracts columns of genes from supplementary tables. Genes are given as human symbols even where the study used another organism, and not in the table's order.

Column: srep30886.nxml--Unnamed_0
Caption: Tables 2 and **3**  16 IHC markers and OS in the biomarker populationSunitinibHIF-1αLowHIF-2αCAIXVEGFVEGFR1VEGFR2VEGFR3PDGFBPDGFRBCD31CD44bcl-xLKITp21RETFLT-3
Genes (12): CA9, CD44, FLT1, FLT4, KDR, KIT, PDGFB, PDGFRB, PECAM1, RET, TCEAL1, VEGFA
